Paper: PMC5891184
Gene lists read by software from the paper's tables and supplementary files (Rummagene). Names were converted to human gene symbols, whatever the organism studied; row order is not kept.

Column: CAS-109-1166-s006.DOCX-0-Gene_Symbol
Caption: were selected as candidate gene markers for sensitivity to pan‐HER inhibitors (Tables S1 and **S2**)  Click here for additional data file
Genes (20): ABCG1, CDH17, CEACAM5, CHN2, CSTA, DPYSL3, GEM, GNG4, HSD3B1, IGFBP4, INSM1, MSX2, NID1, PNMA2, PRDM16, REG4, SLC35D3, SPINK1, TFF3, TNFRSF1B

Column: CAS-109-1166-s005.DOCX-0-Gene_Symbol
Caption: lowest ratios were selected as candidate gene markers for sensitivity to pan‐HER inhibitors (Tables **S1**)  Click here for additional data file
Genes (22): BCHE, CFH, CYP24A1, DSEL, EMB, FUT9, FXYD2, GJA1, GLIS3, GUCY1A1, IGFBP7, KYNU, LPAR1, MAP9, PDGFC, SERPINA1, SH3BGRL, SLC16A7, TDO2, TPD52L1, UPK3B, VCAN
